Paper: PMC10123531 (part 9 of 9)
Gene lists read by software from the paper's tables and supplementary files (Rummagene). Names were converted to human gene symbols, whatever the organism studied; row order is not kept.

Column: NIHMS1874945-supplement-Table_S4.xlsx-CommonBCAT_peaks-Gene_Name
Caption: summarizing SOX17/β-catenin interactions during the DE-mesoderm cell fate decision. See also Figures S3 and **S4**
Genes (1068): PRRC2C, ATOH1, SPRED2, ANKRD6, IFNG, GJA5, DHFR2, MAGI3, SARAF, NHSL3, CAMK2G, RELL1, DDX52, ADRA1A, HTATIP2, SPOCK3, THSD7A, DKK1, SLC6A6, GCNT1, CCZ1B, SLC1A7, SPECC1L, ARHGAP36, FOXO6, TESPA1, SDK1, GLT1D1, DAAM1, NAA40, TSGA10, RBPMS, ADAMTSL1, TYW5, SLC38A8, FRMD4B, NOTUM, SLC35F3, DDIT4, SOD3, SLC7A5, MEGF9, LAMA1, CABP7, HCN1, C13orf42, MATN2, PODXL, FSHR, RGMA, DNAAF10, CLDN17, SLC14A2, JARID2, ADAR, C6, INSYN2B, FGFRL1, RAPGEF4, MCHR2, FAT1, SPATA19, HAAO, PRKD1, DCDC1, CIROZ, PRELID2, NOG, VSTM5, NBEA, BANF2, WDR27, CH25H, UNC80, DTNA, CCL1, ETV4, AAAS, FGF16, ZNF532, SND1, SEC23IP, RGS17, LRFN2, MTRES1, TMEM260, HTR2A, TMCC1, RAB27A, SYNJ1, AGMO, NTN1, SORCS1, CDIN1, ELAPOR2, DSCAML1, EPRS1, ARHGAP42, ERICH2, CDC50B, FH, NBAS, CRACD, IRF1, SP2, TPK1, NRROS, LEKR1, BCAT1, MAP3K4, KLF7, SLC2A14, E2F6, LDLRAD3, S1PR3, MBNL1, THSD7B, WLS, CLEC3A, IL36R, RHOBTB3, DNM1L, PKD1L3, PDE2A, MFAP3, MSANTD1, OR9Q1, DCAF13, SPRY1, CAND1, KIF4B, INSYN1, SH2D6, RRBP1, ATP1A4, CBR4, EGF, GLI3, CLDN23, SUSD1, CDH11, ITGA4, FSIP1, TMEM38B, MEX3B, TNRC18, CCDC57, NT5DC3, ZNF397, UGP2, IGFBP7, SMARCE1, SLC7A8, EMSY, ANKRD46, TNFRSF9, ANGPT1, FAM222A, GYPB, MGST2, FRMD1, MTMR12, PDHA2, SUN5, PTCHD1, ANK2, RBM20, NFU1, VAMP8, PRSS48, TIPE3, MAPK10, CFAP53, AHI1, B3GNT5, SPATA22, ZNF860, KCTD16, ALX1, TMEM87B, PET117, SOX10, SAMD5, TNS4, CNTN3, SAMD3, TAB2, MYT1L, CUEDC1, RREB1, CST1, PDGFRA, FAM171B, SLCO2A1, FBP1, CST6, CFAP299, GRIK4, RAB11FIP1, PPM1H, SORBS3, NDFIP1, TBL1Y, TLE1, MRPL32, EIF3K, CLEC18B, AP4S1, MTUS1, ST3GAL1, ATF7IP2, BAHCC1, GLRX3, TESC, MAMLD1, RYR2, SCML4, KCNH5, RORA, BCOR, CTNNB1, KDM1B, SRC, CFAP410, GFPT2, GREB1, CLNK, MAP4, C8orf58, TFAP2B, SERPINE2, ESRRG, TIAM1, HAPLN1, ITGB2, GPATCH2L, ZNF114, OCSTAMP, DERL1, RAB11FIP2, KCNV2, RP1, MRPS11, PHF21B, FNDC3A, KRTDAP, MGST1, ZBTB10, LCORL, SP8, AGPAT3, SLAMF1, CFAP61, NMBR, STUM, CAMKK2, CDKN2AIP, CNTNAP4, PICALM, PTP4A1, KIFC3, LAPTM4B, GOSR2, DLG2, DYNLT5, PARP11, OLFM3, POU4F1, DHX8, MATCAP2, MTMR2, HEXB, PLXNA2, RNASE1, ITGA6, ARRDC3, CCDC90B, SOX5, WBP1L, CARMIL1, EPC2, DGKD, RESF1, GAB1, PAX7, ALDH3A2, MEF2C, MIXL1, NKX6-1, NODAL, MRPL46, ANKRD13A, MRC2, C18orf63, GALNT10, WNT8B, PRAG1, PAPPA, STPG4, BTBD3, TMEM270, STRIT1, ADD1, ZFYVE19, EIF4A2, INPP4B, PFDN4, CEP120, HMCN1, C6orf141, MCC, SLC32A1, LEF1, GSG1L2, ARHGAP32, PTER, DOCK8, TRABD2B, SEMA3C, RGS6, TAAR2, PLPP7, CSF1R, TMEM74B, TENM2, JAKMIP1, PYGO1, RPAIN, BOC, AUNIP, EGFLAM, SLAMF8, THNSL2, ZNF608, MAFB, NCAM1, TANK, PREX1, LRMDA, PACSIN1, EFNA5, NKD1, TIFAB, ATPSCKMT, OSBPL5, CEL, RAB11FIP3, CDH12, DKK4, PHLDA1, SLC7A14, DLC1, PRKG2, GCKR, SMARCA2, PMAIP1, SCYL3, ZSWIM6, PPARGC1A, DPYSL3, PPP2R2A, NRSN1, OTX1, ZFAND3, FGF12, BMP5, STX17, ZFHX3, KIF5C, STX18, FAM241A, PCDHGC4, SLC27A6, ARL14EP, EVPL, LEFTY2, MEPE, B3GAT2, ELAVL2, PCDH10, MYO18A, GABRP, ETV6, SMAD7, RHBDD2, CABLES1, KDM2B, GABRA2, VMA21, PAX2, DAOA, OPTN, RPL38, TUBA1C, KCNA5, FAM149A, TENT5B, SMAD3, SLC24A2, DDX10, GPR176, CD28, LYPD6B, SEZ6L, FOXB1, MDFI, RGS9BP, CFAP77, SPHKAP, TAAR8, NT5C1B, IL17RD, OR6V1, DDX18, NAA30, NXT2, NLGN1, FAM204A, EPHA3, HAS3, ZNF596, MN1, CDCA2, NOL4, JAK1, AP1S2, CACNA2D3, PLB1, EML4, GALNT17, URM1, ROR1, DIPK2B, KL, HHLA2, APOL3, SLC6A5, RNGTT, TRIB2, PIP4K2A, SDK2, ARAP2, KCNN2, ARHGEF7, NSMAF, AXDND1, PARD3, RUNX1T1, MBL2, TRIM8, CDC14C, SREK1IP1, ATP7B, TNFAIP8, EOGT, MC1R, CRISPLD2, ARL4A, MAGEC2, EPHA7, SLC35F4, ATP9A, CUL1, KCTD4, ETFB, BMP2, ATXN7L1, ZNF236, HNRNPD, CDC14A, AMOTL2, OCIAD2, STIM2, ENPEP, PDCL2, FLRT3, TANGO6, EPHA2, AJAP1, RAB3IP, ZNF519, HPS1, ZNF395, CLEC3B, TSHZ2, IMPG2, TLK1, COL11A1, USP7, RPRM, MSMB, BARHL1, TRIM29, STAT3, SYNDIG1L, GLCCI1, FZD2, FHIT, LZTS1, SMARCD3, ZC3HAV1L, KHDRBS3, SLC6A1, ARID1A, ACSS3, EIF4ENIF1, TRIM71, DENND1B, EIF3M, MOGAT1, NTMT1, ITGA9, RASL11B, CCDC63, FGFR2, WSCD2, ZNF703, DNTT, LRRC4C, ZNF800, MAGEF1, TTC29, ROBO1, PIEZO1, WNT4, P3H2, PLEKHA6, CRY1, UBP1, LMAN1, CCDC85A, MCFD2, TENM4, MYH11, NKAIN2, LRFN5, CCDC174, ACVR1, ECT2, PDCD6IP, CTSO, GTF2A1, FAT3, MAPK8, TREM2, KIAA1217, SH2D4A, TMPRSS11E, GSTO1, NRXN1, TRMT5, NUAK2, KCNJ5, KLHL38, APCDD1, MAN1A1, CNTLN, SCN5A, NMUR2, SEL1L, FGGY, SH2B3, ZNF804B, CORO1C, MMRN1, KCNK9, TGIF2LX, GMEB1, CCBE1, ONECUT1, NDRG3, TRIO, ASIC2, SPSB4, CLINT1, SORCS2, SMAD5, SLC20A2, SLCO4C1, LYRM9, CCDC182, LUZP2, CPD, RNF24, NRCAM, SH3PXD2A, A2ML1, WIPF3, EPHA4, VRTN, RHOB, TMEM233, FUT9, PTEN, PLPPR4, PLAUR, NXPH2, TWIST1, CSNK1G3, NOVA1, ZBTB17, NEBL, SLIT2, CHMP1B, HIGD1A, CSNK1E, VWC2, LDB2, DAXX, USB1, ZNF814, THEM4, SGCD, PDE11A, NRIP1, IQGAP2, DCLRE1C, STAG1, PDE4D, TSEN15, CDK5RAP2, NXN, MAGEB10, RND3, CADPS, MRPS23, DCLK2, DMAC1, CAPZA2, MINAR1, ATRNL1, NLRP1, GLDC, OPCML, GIMAP5, FIBIN, ZC3H12C, OR10AD1, OPTC, OTX2, ZNF366, RHOU, LGI1, NPAS1, TARS1, ZNF496, PRR16, GAS2L1, JADE1, BMPER, MIS18BP1, GREB1L, SYT6, YARS1, ZNF436, RIT2, BICD1, SORBS1, NRXN3, SASH1, GABRB2, NEK7, CFLAR, TKT, ADRA2C, SPATA13, IFNB1, AK4, DUSP4, MYOF, PGM3, SGMS1, TMEM131L, KMT2A, USP2, SHROOM2, DPYSL2, GSE1, ST6GAL2, CER1, SNX16, TXNL4B, EBF2, FABP5, RRAGC, MBP, CRISP1, TXNDC5, INHBA, MMS22L, TMTC2, PLXNA1, PTGR1, ICOS, PIGM, CNGA3, GFRAL, XPNPEP1, RUNX1, HAS2, COL5A2, SHISA9, WSCD1, HS6ST1, FRMD4A, BCL2L14, LRRFIP1, FZD7, SATB1, SP7, FGF14, FAM228A, KCTD15, GBX2, SULF1, TNIK, NMT2, FBXL17, DACT1, NDST1, UBA1, HMGB4, HOXB3, NKAIN3, SLC6A15, ZFP64, TTLL5, DYRK1A, DKC1, HOXA2, MAGEB2, FLNB, ZIC3, EXOC6, RBM8A, PDE9A, HABP2, TOB1, TAFA2, MYSM1, PLAC8L1, NRG1, TSPAN18, KIF21B, STX8, FGF6, PARVB, TRIP4, NR4A1, KCNMB2, CTDSPL, RSPH1, DAPK1, TMTC1, CLEC16A, ENPP1, ROR2, TRIM32, KRT9, CRABP1, WNT3, GPM6A, TCF7, THUMPD2, COMMD7, CDCA7L, LMNTD1, CHST11, MTF2, SAYSD1, BCL11A, ASAP2, ACTN4, GXYLT1, TNFSF18, NHLRC3, HS3ST4, STK31, EXT1, AIRIM, SMYD2, GNB4, PTPRD, PEMT, UNC5D, CTNNA1, LRRC66, ALK, MYCT1, MSX1, ANKFN1, BEX3, DCTD, SH3RF1, FMN1, UGT1A4, FST, TBC1D22A, FZD8, TMEM158, ZDHHC17, ME1, SIX3, EYA1, SH3TC2, KRR1, HPGDS, KLF4, EYA2, TMEM132E, LYSMD4, ARV1, ZAP70, TFG, MSH6, VSNL1, MAP3K8, NFASC, KCNH7, SLC6A7, FOXI1, FOXC1, UNC5C, SEMA5B, FBXO33, ADCY8, HNRNPA3, GRHL3, TLE6, ZNF18, PBOV1, MAP9, RXFP2, LIN28A, NEK10, NUP35, PRMT2IP, SLC30A8, PKD1L1, PSMD9, RPS13, GNPDA2, EVX1, FBXL14, MOK, LGALS8, TIMP3, SERINC5, TRIB1, SIPA1L2, DDAH1, TANC1, PTPRR, GPR161, APLNR, LARGE1, RNF180, IGF2BP3, ABCA4, PNPLA1, SELL, TUBB2A, PITX2, TEX51, WWOX, SLC7A9, MIOS, CADM2, MYO10, RPN1, PACC1, SNUPN, PLS3, IL4R, CST5, METAP2, EYA4, AMOTL1, XPO4, PPP1R17, SERPINI2, TBX3, EPC1, HSPG2, TAS2R1, JMJD1C, FSCN1, GATA4, PIPOX, TAC4, PPP1R2C, C8B, CHODL, FAM163A, BNIP3, SERHL2, RIN2, ACTR3, PRKX, SPATA18, CDK15, CFAP54, ZNF664, SP4, NELL2, GRM1, MANF, ANXA1, OLFM4, RBFOX1, ABHD12B, MEI4, JAKMIP2, VGLL4, RYBP, MSX2, SULF2, GPRC5D, FYN, CPXM1, CCR2, SLC2A1, BTAF1, CDH18, NARS2, VENTX, CRIM1, PKM, PRL, MRPS30, ATP8A1, NPBWR1, RAB17, DNAJB5, CAPN14, DUSP10, CD226, RSU1, GPR39, ADGRL4, LMX1B, FGF1, SMIM23, RPS29, CDH4, STC1, NOX4, C16orf82, PLAGL1, LHFPL6, CXCR4, MRO, FAM167A, ETS1, EPHB1, SMARCA1, XKR3, RAB2A, STRIP2, SKOR1, CAMK1D, TMEM181, AP4E1, LYZL2, TREH, GPC5, ANKRD1, PABPC4L, LRIG3, PAQR8, MCEE, MEOX1, TRPC7, MRM1, CPXCR1, ACVR1C, MYF5, LIPC, OR5T1, ACOXL, S100A6, FGF17, AXIN2, AMHR2, NPVF, RGMB, SEPSECS, TPGS1, EOMES, GLIS3, CD300E, DYNAP, TLR5, PDK1, ARL14, ABCC9, NDUFV2, DAB1, GPRIN3, GNPNAT1, CYRIA, ST3GAL4, VDAC2, CDH8, HACE1, DACT2, AOPEP, CHST6, C10orf105, RALYL, ADGRL1, GABRG2, DMD, TP53TG5, CDH2, CFAP20DC, ZKSCAN2, NXNL2, GRIN2B, LGR5, SYT1, CNTN4, PMEPA1, PDZRN3, B4GALT5, DCAF4L2, SRRM4, LHX5, NRGN, CECR2, SLC38A11, NRP2, SLC22A16, MYLK4, CDX2, ZNF169, HIRA, ZNF423, CSMD1, ST8SIA4, DUSP26, NCR1, DNAJC15, AFF3, UMODL1, TBCA, PALLD, ZNF564, RNF220, MCF2L, RFFL, HOPX, TRPS1, SP5, GRIK3, ROBO3, CHST9, CCL28, KIFAP3, PMP2, CSTF2, E2F7, SPG7, GSC, FYB2, LBR, ERCC6L2, CDH22

Column: NIHMS1874945-supplement-Table_S4.xlsx-Day1Only_peaks-Gene_Name
Caption: summarizing SOX17/β-catenin interactions during the DE-mesoderm cell fate decision. See also Figures S3 and **S4**
Genes (811): COL16A1, CXCR5, ABCA1, TPCN1, F13A1, SMARCD3, KBTBD8, CRYBB2, USP25, FGF6, PARVB, TSC22D3, OSBPL3, SGK3, NKD2, GBX2, BCL2, AASDH, EPHB1, YWHAZ, SLC22A1, HTR3A, CMKLR1, CHSY3, SLC38A11, UQCRFS1, KREMEN2, EMC6, ACSF2, SPDL1, CDKN2C, TCF7L2, C10orf105, TACR2, LYZL2, ABCA4, ZNF816, ZNF521, FAM184A, LRCH3, JPH1, MGAT4A, ZCCHC2, XPNPEP1, MYLIP, ENTREP1, ASGR2, ZFHX2, SLC16A14, OTUD1, FMO4, NTRK2, TBX4, SLC5A12, KMT2D, REV1, TRIM36, RRAS2, SH2D4A, ZNRF2, BDH1, SMARCB1, ZFHX3, DOCK2, BRF2, FOXC1, EXOC1, LRRC75A, PTCH1, APBA2, KCNG1, LDLRAD1, PGS1, USP1, NRP2, SLC9A9, PAQR3, LRP6, SERTAD4, KCNG3, FAM241A, ADARB1, BCL9, CTCFL, ARSI, C10orf90, PDE4D, CTSO, ADAMTS9, FZD2, IL20RB, CCR5, ENHO, SLC44A2, GSTP1, UBFD1, PSAT1, ASF1B, PAPLN, QPCT, PLEKHO2, BEGAIN, ATP6V1H, CYP26A1, CXCL12, NDRG4, TSPAN9, NIPAL2, GOPC, NUP35, FRMD4A, TSSK4, OMP, EDAR, NRN1, SGPP2, PMAIP1, OPCML, TSPAN11, FAM3A, CLIC5, TRABD2B, KIF4B, NAALADL2, NBEA, FBXL7, ZNF831, UBE2E1, H3Y1, ODF4, EPAS1, NHS, NHLH2, KLHL26, CRYBG2, RPS13, ABHD10, C8orf88, SERPINB9, ADAM29, CIB4, PEX14, FHIT, ASXL2, FRAT2, PTER, SALL3, ARID3A, CNTN5, GAS2L1, B3GNT2, IFT57, ANP32B, ZNF563, HRH2, CDK20, KCNAB1, PPP1R3B, KDM4C, LHX5, LIMA1, GPR26, TFAP2B, KANK2, DNAH7, ST6GALNAC3, MSH2, ARSG, SLC35F3, NAV2, NEUROG1, F2RL1, SLCO3A1, PELI2, RASAL1, DNAAF11, RALGAPA2, ARHGEF28, TRHR, FLRT3, ADGRB3, EFEMP1, SOX18, DYNC1H1, SIPA1L3, MTFMT, CDYL, NELFCD, PLPPR1, INPP4A, SP3, EBF3, F3, PSD3, EPHA4, C19orf12, MYOD1, NKAIN3, GNAZ, C13orf42, TUBB2A, BTG3, ZNF639, BICD2, R3HCC1L, SRRM3, TENM4, IYD, CRB3, LRRC1, SUPT20HL1, UBALD1, PLEKHH2, PTPN1, PRELID2, SEMA5B, PRAC1, HPN, PUM3, CBY2, NCOR2, ENAH, MLLT10, PABIR1, CAMK1D, TP53I11, STX18, ZNF536, MIDEAS, WDR1, VSTM2L, PPP1R37, ARRDC3, NTMT2, PARS2, FSTL1, SPAG6, ACVR1C, SPIN1, ACTR2, UBE2Q1, HS3ST5, ACOXL, ANKS1B, SLC22A16, GPR12, ADAR, IKBKE, FZD10, CNTNAP4, UBE2NL, SLC22A14, KEAP1, MSGN1, RBM19, PACS1, PCDH20, KCNH8, PLEKHG6, NAV3, SAXO1, TMC7, SYT13, MEIS3, MICALL2, NECTIN1, PSEN2, MAP3K8, NECTIN2, TOX2, COX7A1, SLITRK2, CCR7, AGO2, ERMN, ATR, CAMKMT, PTPRG, AGTPBP1, SLC16A5, MMP23B, ADCY5, CAV1, PAX2, METTL16, AFAP1L2, ALPP, ADGRL1, CCT6B, PHF14, MED4, RADX, TJP2, SMKR1, PHACTR1, PFKFB3, IFT56, TNFRSF25, IQSEC1, ARHGAP40, MTCL1, TLE3, ESRRB, HYCC1, SALL2, GATAD2A, ERC2, TMSB10, ATP8B4, CDH8, COX18, CALCR, DPYSL2, HOXB13, NSFL1C, KLHDC7A, SOX17, GPAT3, KCNA5, FOXI3, TLE1, ELK4, KMT5B, DTX1, RANBP3L, FAF1, LRRC4C, RGS9, SALL4, SCEL, LEMD2, PRKD1, ATG5, GSN, MAML3, LRRN3, PRSS54, ABCC12, CNTN6, SGCD, RPH3A, PRM1, FGF18, PDE3B, DAPL1, PDGFB, KMT5A, MACROH2A2, CACNA2D2, CD247, CACNA1I, ERG, PTPRS, CDX1, CNGA3, PKD1L3, KCNQ3, EYA1, TNRC18, AFF3, SPATA31D1, ENO4, RALYL, UTRN, KRT26, ERCC1, TRIM71, CYP1A1, CNTFR, RNF133, DSE, CPNE8, GIP, TMEM272, ABCD4, SRXN1, CHD7, S100PBP, HUS1, GPRIN3, SHISA2, DRD3, FLOT2, ITPR2, CREM, FIBCD1, MRPS10, TFAP2C, FAM53B, FAM47A, PHACTR2, APP, GALNT12, CBLB, FRZB, TLE2, CSF3R, ANKRD6, MGAT4C, SLC6A6, C3orf80, ANXA13, NGFR, LCLAT1, HGD, AMZ2, VKORC1L1, ADAMTS6, SPTBN1, BARHL2, DNAJC1, BET1, MATN2, CACNG3, RFX8, ARID4B, PRKCA, MLN, PDE8A, RAD54L2, SPMIP9, MDFIC, LMX1B, FBXL17, RHOB, FRS2, ARX, PITX2, SMIM30, VANGL1, VAT1L, LCOR, RORA, THUMPD2, SH2B2, EGFLAM, SLC6A15, LRIG3, SEMA3D, FGD4, RTL9, LHFPL2, WNT5B, ARF1, CIC, NFU1, ADNP, FOXA1, RXFP2, MPRIP, PPFIBP1, BLOC1S6, SULF1, SHISA3, DMRT2, MZT2B, WSCD2, LBX2, LRMDA, SIPA1L2, CYTH1, DCLK1, ST6GAL1, STXBP6, RASGEF1B, FUT5, SFRP2, HEBP2, ZFX, FGF19, C9orf72, RHOC, LIMCH1, FHIP1A, ILDR1, PACSIN1, PINX1, VIP, ETNK2, SCGB3A2, RAB32, TBC1D19, ARV1, DMD, ST3GAL2, TBX6, RNF217, VAV3, GNAQ, SORBS1, TPH2, FGD3, ITGB1, SDK2, TLE6, PLAC8L1, MACF1, TMED7-TICAM2, EDNRB, CD200, MSI1, PMFBP1, CELF4, JUND, RUNX1T1, TNIK, E2F6, NAB1, OLIG3, UNC13C, TMEM132D, ENTHD1, RHOBTB1, PPP1R12A, CDH12, PRTFDC1, GGTA1, SHISA9, HACE1, CUEDC1, CHAC2, CYBRD1, NEUROG3, SLC2A9, IFFO2, INPP5F, SEMA3A, EZR, SFSWAP, HES1, LRIG1, ADAMTS17, SRP9, TACR1, PAX4, PCDH9, ACKR1, RASAL2, RAD51C, TTYH2, ATXN7L1, DSTYK, ZMAT4, UBTF, CD8A, TMEM222, ERBB2, TENM3, ROR2, SPOCK3, EN1, CDK18, MC4R, HBP1, SPRING1, CPN1, EPB41L4A, CAST, DEFB132, STT3B, LURAP1L, CCDC93, FAR2, EPHA3, TMEM37, OR2A7, OLFML3, KCNJ6, FZD7, EPHB3, TEX53, FNBP1L, SAE1, HOXA1, ODAD2, FYN, PRDM9, DMAC1, MDN1, RAB12, SP8, SEMA3E, ELMO1, CXXC4, UNCX, MYC, KATNAL1, SBNO2, VGLL2, ANKRD34B, GSTO1, RAPGEF4, ZDHHC2, SOX2, SLX4IP, LOC102723475, VIT, CRIM1, SLITRK1, MAGEB16, RAB20, GAREM1, AXIN2, EEF2K, USP46, CABLES1, MYO18B, H1-1, LEFTY1, MTAP, EMSY, LYRM2, REX1BD, CNTN1, COL17A1, LRRC32, FANCF, ARHGAP30, CYP1B1, SPACDR, SCAPER, TASOR2, PRDM14, KDM2B, SHOX2, MEAK7, ZNF18, CDK10, GPR173, NPHP4, GNG10, B3GALT1, EFNA5, TBX22, LRRC14B, SMURF1, PRUNE2, HS3ST4, SLC25A51, ETS1, EPHA2, E2F3, PAPOLG, HK1, TBXT, CSTA, CCND3, RBM26, ZNF460, NEDD9, DTNA, ENPP2, MFAP4, GHRHR, ZBTB38, NR5A2, KCNQ4, NPEPL1, SERPINE2, DGKQ, FGF8, FGG, DKK4, PARVG, SVEP1, DACH1, DNAH1, ADSS2, GALNT17, CDK15, DDX25, LMOD3, PEDS1, BRWD1, CCDC92, SMARCA2, STON2, GPM6A, LIMK1, CFAP58, PRIMA1, CALB1, SPANXN1, SLC47A1, ADAMTS18, COL13A1, AFF2, CRYM, SLC16A12, DLG2, ADGRL3, MYO6, SNRPN, EBF2, ZFP91, FBP1, ZNF846, GRK3, LIPC, TAFA2, MTA3, GLB1L2, AKT3, ETV6, FGF4, PNPLA1, CYB5A, RHBDL3, RBFOX1, B4GALNT3, HEXIM1, ATP5MC2, MYBPC2, CLEC16A, MYO5C, MIOX, RHOH, ARFGAP2, IQGAP2, CREB5, MAB21L3, QRFPR, CDH23, ZNF717, ACOX1, EXOC2, TBXAS1, CHD1L, PDE1B, RASA3, BEAN1, GLIS1, PXDN, IMMP2L, GATB, OOEP, MAP2K7, FBLN1, CFAP69, VPS37B, NPL, SH3RF3, PIWIL4, ZC3HAV1L, RNF112, NOXO1, CRIPTO, AMER3, PAPPA2, BLOC1S4, ISCA2, RAVER2, ITGA6, DAB2IP, DUSP5, LBR, ZYG11A, GMPR, CASP7, PEX5, CA3, RANBP6, BTG2, PTBP2, BAIAP2L1, SLC29A2, SLTM, GPR83, CPLX2, VARS2, TRIM2, KITLG, PITPNM2, TMEM239, CXXC5, SLC6A13, GMCL2, TRPC7, SCN2A, CDH7, STC1, GPRC5C, FAM124A, SOX14, GYPC, OCEL1, ATPSCKMT, CDH4, LGALS9, NPR3, NEDD4L, MEP1B, CDC7, MYL10, TMTC2, ANKRD60, NUDT2, ARHGAP21, ACSM6, MRPL1, PRNP, CCNT2, SPHKAP, ERCC4, ZC4H2, MRPS23, FGF12, ATG7, UBE2D2, PIP5K1C, INSM1

Column: NIHMS1874945-supplement-Table_S4.xlsx-Day3Only_peaks-Gene_Name
Caption: summarizing SOX17/β-catenin interactions during the DE-mesoderm cell fate decision. See also Figures S3 and **S4**
Genes (1317): CPA6, FRS2, PTN, MITF, UBTFL1, SLX4IP, CPO, ZFPM2, SST, ANO3, HTR4, DHRS7C, SLC2A1, ATOH1, KCNQ3, RABGAP1L, CAVIN4, SCARA5, RRM1, CCDC192, PARL, TM2D3, ARL5B, TMEM135, KDR, SLC4A8, GBA3, PAPOLB, DHODH, MYO1B, MLYCD, DNAJC9, PDE6C, MIXL1, HYCC1, CEBPA, CDK15, SYT9, MAGEB18, SLC4A4, MAP3K21, FAS, FOXI3, TXNDC5, FOXB1, SH2D4A, NARS2, LDLRAD4, MDH1, UGT2A3, MUCL1, CCDC59, APOBEC4, ZNF621, ACSM4, TSPAN18, RBM47, ANXA2, SLC30A7, AGTR1, LRATD1, TRIM29, RNF148, SMTNL2, HS3ST3A1, ARHGEF15, ZNF169, MYO7B, SH3KBP1, LMNTD1, CYP2B6, TGIF1, TALDO1, MANEA, FLT1, MAST4, ATRNL1, CSF1, GRAP2, STAMBPL1, CXXC4, FOXQ1, EFNB2, NELL1, RFFL, ANGPT1, SORCS1, COL6A6, AJAP1, FREM2, UTP14C, ALG1L2, ADAMDEC1, ABTB2, MPZL1, PSMC1, ST8SIA1, HES1, EFCAB11, CLNK, PKIB, SYNDIG1, HERC3, RBBP6, TPCN1, ABI3BP, SH3BP4, ZIC3, PAX7, DST, CCNL1, GRIP1, IL1R1, VRTN, ETS1, NXPE2, RCE1, CES5A, CDH2, NDUFA7, RP1, RAB8B, ZNF148, DNMBP, SPN, SLC34A2, ZNF90, NUP50, KREMEN1, PPP1R15B, PROX1, LACC1, NRXN1, PTPRB, TERF1, DAPL1, SLC1A7, LRRC72, RSPO4, LRRK2, VWA3B, ERN1, GABRB1, SMARCA2, LHFPL6, CASQ2, ATOH8, ATG7, EYA4, ZFR, CBLB, OPN5, XKR4, DIAPH3, HHAT, CNTN4, PRKD1, TYRP1, TBCE, CXorf51B, GRIP2, NAALAD2, ATP6V1G3, PLCL2, TNIK, COX18, CMTR1, COG3, MLLT3, GCNT2, CSNK2A3, NLK, BPNT2, BIK, TAFA3, SMOX, ABCA8, PDZRN4, PAPPA2, MMUT, RFX7, BMP5, TYMS, IMPG2, RHOU, RIMS1, BCHE, SLC10A2, GPC4, ANXA3, ARHGEF4, PSAT1, DPP10, TEX13D, HUNK, PMP2, VAT1L, GALNT15, MCTP2, MTSS1, FURIN, LRCH1, CADM2, TESPA1, LRRTM3, CABS1, RGS3, EPHA6, DUSP6, ATF7IP2, KCNH1, ENPEP, STXBP6, AMOTL2, THNSL2, OXGR1, MYO1D, FBXO33, JDP2, STK32B, ASNSD1, GARIN4, TAF6, NTM, ZCCHC7, UNC13B, PRICKLE2, RORC, RAB28, SH3GLB1, LRRC3B, INO80C, ILDR1, UBASH3B, LRRC70, MCC, MBIP, MORF4L2, ENOX1, OR52A5, ANGPT2, PCCA, FAM50B, VEGFA, LMO3, AKR1D1, CTNNAL1, COMMD9, OR10D3, TBXT, HHIP, TARS3, CCDC196, PDZD8, MAS1, MAP2K6, FAT3, DROSHA, PTPRG, NR2F2, EPHA4, ARHGAP8, NFATC2, PRR16, RARA, PAFAH1B1, MCF2L2, LYZL2, RNF152, GPALPP1, PPP1R16B, KCNMA1, OTUD3, SLC13A1, LMOD3, CCZ1B, MGST2, DLG1, SLC6A15, NLGN4Y, NWD2, TMEM45A, SEC24B, MSH6, KLF6, ITGB5, PAGE4, ADAMTS5, PRKCQ, TGFBR3, PDE4B, PTCHD4, TRDN, VCAN, GANC, PDE4D, INTU, PICALM, ITGBL1, KDM4C, AKIRIN1, TCF12, PKN2, NEDD4L, DIRAS2, ANKRD26, SEMA3D, PTPRD, RALYL, RGS17, TRPM7, E2F1, SCN8A, NDST4, ARHGEF16, SMAP1, FHIT, SORBS1, GFPT2, ARB2A, CNTN1, IRF2BP1, BSDC1, FBXL3, F5, CHAC2, KCTD16, ADAMTS6, POMT1, PDGFC, DNAH14, ADCY8, SMIM15, TGM2, TSHB, FOXI2, CNTN3, GABRA6, MPPED2, CADM1, TRAF6, RSL1D1, RAB11A, PLAC8L1, TP63, GCNT1, DDX31, ALOX15B, CALML3, THOP1, CRBN, CEMIP2, OR10J4, PPP1R2B, EXOC6B, NUAK1, PDGFRA, RAB11FIP2, RETNLB, ATP9A, HILPDA, MAF, CLXN, IGSF10, ELOVL5, SPPL3, EXT1, MAP1LC3B2, SLCO3A1, COL6A3, DNAJA2, TRABD2B, CTIF, CLEC3B, PLCB1, CYYR1, CTBP2, GLRA2, UBE2D4, GNA12, AOPEP, MSH4, PIEZO2, RSPO3, RGS18, ZDHHC22, ZNF486, WASF3, STRIT1, GNPNAT1, UGT2B15, KBTBD8, ATP11A, STAC, LGALS9, CLDN18, SYT4, RSRC1, CKAP2L, MB21D2, HSD17B4, ZNF35, SYCE1L, PDCD6IP, GRM3, SP3, CARTPT, TSPYL5, LRP12, LIF, BRDT, P2RY1, KIFC1, NLN, NREP, THOC1, SOX17, ACKR3, CAMK2D, PLXNA4, CSTF2T, TAFA2, SLC10A7, RORA, RHOH, ITLN2, VPS54, TMPRSS15, HAPLN1, MRPL15, C1GALT1, PRPF18, KCNK5, PPP1R12A, RIPOR2, CALHM4, CLCA2, IL20RA, PRDM5, NCK1, TKTL2, SH3RF2, ARL14EP, ZP1, BOD1L2, NMUR2, PCSK5, LGR6, SLC15A2, ANKRD30A, C20orf203, CCSER1, FAM135B, VAV3, GALNT10, LYPLAL1, ADAMTS1, IL10, ZFP36L1, GPR139, CASD1, WWOX, SOX5, NAA35, PABPC4L, ADGRL4, TMEM100, ST6GAL1, GRIA3, TSPAN8, MIPOL1, TMEM41B, ATL2, FRRS1, BCKDHB, MRPL14, CCDC125, NSUN6, TMEM141, SCAND3, PFKFB3, BMPR2, UCK2, RSAD2, COX8C, SHISA2, FLRT2, GGTLC1, SATB1, SPMIP3, DNAJC10, SLC35F3, LGSN, PSD2, BMP4, RARS1, LAMA2, ETV1, C4orf51, SGMS1, GDNF, CHODL, ATP8A2, FBXO4, TMEM14B, CEMIP, TRIO, ZNF44, GZMK, DSP, TMEM116, ZFP42, PTPRZ1, NGF, ELAC2, HNF4G, TMEM40, MAGEB17, ZPLD1, CSMD1, ADGRV1, SND1, MAP3K3, LRAT, RANBP3L, CHD6, SLC24A2, FERMT2, SCN7A, EPC1, PELI2, KAZN, ALOX5AP, LCLAT1, CLEC3A, ANKRD6, TOPAZ1, REG3G, POU2F1, MEI4, GOPC, ACSL1, XPR1, IL31RA, MRPL19, OR10AC1, CTNNBL1, IER5, FBXO8, IKZF2, CDV3, ATIC, CAMKMT, TNFRSF11A, FAM163A, SH3GL3, CLCN4, PTBP2, RSPH1, CREB3L2, LRRC42, SNW1, INPP5B, LRMDA, CRABP2, MCTP1, KLF4, MTERF1, ANKK1, ZBTB14, NDRG1, ASIC2, HADHA, GARIN6, ADO, SLC35F4, ASIC4, KCNK1, EMID1, SORL1, PDE5A, POSTN, SLC60A1, LMX1A, MBNL3, PARD3B, ARHGAP15, SPDL1, SEZ6L, BMPR1B, SMC6, ARL4A, CCAR2, ALK, DLST, NOG, DCLK2, C1QTNF3, ISX, MLXIPL, KCNS1, EPHA3, SH2D4B, ADRB2, PCDH7, PPM1H, DEPDC1B, APPL2, LIFR, COL26A1, VGLL2, TUBB1, RAD23B, SOX3, GJA1, TMEM154, DUSP4, NPAS3, TUBA1C, MYOF, ACOXL, UBE3D, ALDH1A1, DMRTA1, JMJD1C, TRPS1, SKA1, AKR1B1, C16orf82, ZC3H12C, CIMIP6, RSPO2, SCGB1A1, POU4F3, ARL14, PCNX2, PCMTD2, CDCA7, CDH6, ANKRD44, KCNE2, CNBD1, GAPVD1, NT5DC1, NEGR1, ANKMY2, SERTAD2, CDH13, CCBE1, ITPRID1, MAP2, EMSY, CYP20A1, SYTL3, NOL4, WASHC4, ETV3, TUT7, MOB4, NRSN1, GIP, GPX2, ACSL3, LHFPL2, KCNIP1, SPECC1, CNTN6, B3GALT1, TMC1, PHF3, HAPSTR1, ABCC2, DTNA, TMEM131, RYR3, RASGRP1, RBFOX1, RNF217, GHITM, NTN4, LDB2, DLC1, CTH, ANK3, APP, PPFIA4, ZNRF3, LLGL2, CDKL1, EPHA7, AKAP19, MAB21L2, CEP152, STMN2, TYRO3, AP3B1, TMEM9, OSR1, KLF12, CXCR4, HIPK3, NRIP1, ANAPC10, GNA14, SPDEF, SCGN, NAV2, STAM, NRXN3, PKHD1, GRIK2, ZC4H2, OPRM1, KLHDC7A, FGF20, TPR, NDUFAF5, DGKB, SLMAP, HMGCS1, SLCO4C1, B4GALNT2, ZFP64, CHD9, GUCY2F, SHB, KIF2B, PIK3C2G, AIM2, SSTR4, RPL38, OR5AS1, ELOVL7, NEK10, CYRIA, CACHD1, P2RX4, ZBTB7C, ACTR3, SV2C, PRKAB1, AREG, LHFPL7, ZBTB44, CDH19, PCDH8, NRG1, GRM1, CAPSL, CTAGE1, SNX2, CDC14C, ARSD, DCAF5, THAP2, ETV5, FSHR, SETBP1, TOP3A, CHRNA1, TMEM161B, BANK1, LMAN1, SPATA6, C5, CASK, ST3GAL1, SH3RF3, PLEKHG3, RAB10, SPRY2, RAB17, HTR1E, WBP1L, PRELID2, TNFRSF21, ACTL8, FAR2, ZDHHC7, XPNPEP1, MYLK3, TENM1, DCC, C8B, TRAF3IP2, XRRA1, C18orf54, MACF1, PUM3, KLHL14, ALDH1B1, FAM3C, ZDHHC21, PARP16, PGAP1, SPANXN1, VSIG8, PELI1, SMAP2, FN1, FAM178B, BMP6, ADGRF1, PTPRK, ANK2, SCAPER, LCA5, TLR5, MIS18BP1, IL17RA, GHSR, TRIM5, COL4A4, MTA3, CTNNA2, COLGALT2, LRRC30, OTUD1, ST3GAL6, PSPH, GPR142, KHDRBS2, SPAG17, FAM133B, FZD1, DTL, PDLIM5, KRTDAP, SNTN, DYRK4, GNLY, TCEAL1, SLA, TPK1, ABCA4, GJB1, GALNT17, CA10, SHISA6, TMEM31, CPLX2, SORBS2, FEZ1, NRCAM, ARHGAP39, NPS, CD59, RRAS2, GAD1, CDKN2B, GLP1R, CSNK1A1L, EYA1, NAB1, SGCD, RTTN, EEA1, CYP19A1, SNX7, NUP54, GNAQ, UTY, MACIR, SMAD7, RPS29, PEX5L, ANO4, MXI1, PTEN, KLHL1, OPCML, LIX1, SOX6, DARS1, SOCS7, AP4S1, PTF1A, RGS4, MS4A5, UNC5D, CPQ, SPTSSA, NHSL1, PAPSS1, TP53BP2, LAMC2, DSC1, SMAD6, WDR64, SLC12A2, ADA, PLA2G2A, TMTC2, FMO1, NKAIN3, RFK, DMAC1, MMS22L, CDH18, TNFSF18, CNTNAP5, QKI, HAS2, FAM228A, HS2ST1, CES1, FSCB, ERO1A, ASB9, COQ8A, CERT1, FBXW2, SHISA9, STAP1, CCNG1, UNC93A, ALDH3A2, SRSF4, HMHB1, CELF2, IQCJ, BRINP1, PPA2, PLXNA1, HTR2A, HSD17B12, RCOR3, RIT2, ACVR2B, DUOX2, CHRNA7, EPHA5, GLI3, GRIN2B, APOLD1, SEC61G, GYPA, KIF5A, TCEAL7, BCO1, CYRIB, BICRA, ARHGEF3, ZDHHC2, CCDC190, JAM2, CGGBP1, SUMF1, LHFPL3, CTTNBP2, FSIP1, HSPA12B, ZNF474, ELAPOR1, TDRD15, MFHAS1, TOM1L1, PLCB4, HS3ST5, RAD51B, SLC24A4, TSPAN2, SLC1A1, NOX4, ZFP82, CNIH3, SLCO1C1, PHACTR1, NTN1, RPS6KC1, FAM117B, TRIT1, MCHR1, FH, CRHBP, CHSY3, DDX52, USH2A, SEMA6D, ADAMTSL1, CHL1, SNX6, CDK14, LRFN5, CTNND1, PLPP5, KCNK16, DPH3, INPP4B, MSMB, PAMR1, TSEN15, LBR, FRMPD4, DDX18, DPT, SNTG1, EPB41L4A, TRIM32, DMRTA2, DOK6, REEP5, TMEM245, NRP1, LIMCH1, ABRA, TMEM132B, GABRG1, SEC14L1, ARK2N, GOT2, UBXN2B, FIGN, TRHDE, SVIL, TTC8, BTF3, C1orf21, SDK1, EDAR, EFNA5, CTNNA3, C6orf141, BEST3, IL6, SOCS1, CCP110, GADL1, NEDD4, PKM, CRYBG2, SIX4, OCLN, NTRK2, EPAS1, CSPP1, CTSC, TIGD2, BCL2, HCN1, COPRS, ABCC8, CHST11, KCNK10, CCDC93, SBSPON, P2RY6, WDR75, TMEM167A, FAM149B1, MFSD11, SPOCK3, TMEM120B, TBX3, KCNS3, FRMD4A, BCL9, BMP2K, FAM13A, HEMK2, GALK2, SLC22A23, MAP4, HMGB4, COMMD10, LRRC40, CDCA7L, FAXC, EPC2, PRNP, KRTAP19-7, DGKK, CABYR, ITGA9, FBXL17, TDRD3, PHTF2, AUTS2, ACTL7B, FNDC3A, FBXL2, CCDC141, RIOK1, VCX, DPY19L2, TMEM114, CBY2, KCNH7, METTL4, CCDC117, CEP162, SIRT5, SPP2, ST18, FGL1, ATXN7L3B, SLC38A9, NEK7, SCN2A, DUSP10, C1orf105, CDH8, EDEM3, LRRC4C, SLC16A10, PYHIN1, EIF3J, COL11A1, RIMS2, DRD1, MON1B, EDN3, DENND2C, RASL11B, ALG9, RGS6, NBAS, VSTM5, PELO, ZBTB20, SSTR1, MATN2, TENT5A, VSNL1, HACE1, CNBP, JUN, CTSK, ACVR2A, GFI1, MCUB, OR5A2, TFAP2C, AKAP6, ALX4, MAGEB2, ZMAT4, PIWIL4, DLG2, LRTM2, CLVS2, RIMS3, ERC2, FBN2, UGT8, STARD13, VILL, TMEM200A, SLCO1A2, TRABD2A, SEMA7A, NEDD1, FNDC3B, IPMK, ANXA6, SLC16A7, GAREM2, BEND5, FAM3B, ATPSCKMT, LAMB1, SPTLC3, PIGR, CDH9, ADAMTS9, CFAP20DC, ABCA1, TANK, THAP5, ETFDH, TENT5D, ELMO1, SACM1L, PDHX, SLC4A10, ANKS1B, EDIL3, C6orf132, SALL1, BMPER, ESRRG, LHX8, PIGU, COL6A5, ZDHHC6, PRPS1L1, HP1BP3, KIF2A, HHEX, ARHGAP12, KLHL29, DENND4C, TBX15, IGSF21, ADAMTS18, DAP, OR1M1, RARB, EGLN3, SV2B, IMMP1L, SULF1, NFATC1, ANKFN1, PLLP, OR51A2, MAP9, MSRA, FAM171A1, BICD1, PAQR8, CLMN, LNX2, OGFOD1, LRRN3, PPP2R2B, NTF3, TAS2R39, ATG10, NEBL, TEAD1, RFX6, SSUH2, CSMD3, METTL22, TRMO, KLHL4, GADD45A, SPHKAP, ECT2, NPFFR2, ETFBKMT, ANGPTL1, TIAM1, MTREX, COMMD2, BTNL3, QPCT, AHI1, TAL2, LRRTM4, PDXDC1, CFAP54, UTS2, EPHB1, FOXN3, XIAP, PPP2R3A, TIMM8A, MEAK7, KCNIP4, SLC27A6, CFAP47, SHROOM4, PIAS1, PBRM1, FKBP4, ARHGAP24, HOXB1, GPRC6A, NKAIN1, LNPK, FOXJ3, FAM241A, CP, ARID5B, TRPC7, LDLRAD3, RBM43, VRK2, PLXNC1, MAN2A1, CRACR2A, CSTPP1, CHRNB3, DNAAF2, TLE3, PIWIL1, REV1, FMNL2, PLCL1, ATP8B2, GPR26, SMYD3, HDIP1, WDR72, CARMIL1, STEAP4, RFXAP, HCN4, SMYD2, HTATIP2, CYP2R1, SCTR, TMEM38B, ADAM28, HAVCR1, FAM170A, CCDC90B, RPH3A, PCTP, SLC8A1, RGS7BP, POU5F2, PYGO1, ROCK1, ZBTB8B, VWC2, LIN28B, SLC37A2, MAGEB5, BTRC, CCDC138, TIPARP, SOWAHC, ADCK1, REG1B
